Paper: PMC3148549
Gene lists read by software from the paper's tables and supplementary files (Rummagene). Names were converted to human gene symbols, whatever the organism studied; row order is not kept.

Column: 1471-2350-12-90-S1.DOC-0-CLOSEST_GENE
Caption: Using clinical traits age, sex, pre-bronchodilator FEV**1**  Additional File 1Table S1. Top 160 SNPs based on importance scores computed by RF. "GENE" is the closest gene to the SNP, "GENE REGION" is the relative location of the SNP to the gene  Click here for file
Genes (136): ADAM18, ADCY2, ANKRD55, ANXA1, ARFGEF3, ATP23, AVPI1, BSDC1, BTBD16, BTBD9, CA10, CADM1, CALHM4, CARD11, CCDC174, CCS, CD274, CD300E, CDH17, CDH4, CDYL2, CETP, CHM, COG6, CPEB2, CTH, DAB1, DAB2IP, DNAH8, DNAL1, DPH6, DPP10, DZIP1L, EFHB, EPHB6, EREG, FAM20B, FARP1, FBXL17, FGF20, FGF9, FHIT, FOXI1, FRAS1, FRMD4A, FSCB, FSTL5, GATA2, GPR37, GRM6, GSDMC, GTF2IRD1, GYPC, H2AP, HABP2, HLF, IGSF11, IL6R, KCNJ6, KDM5B, KL, KLHL14, LSM7, LYRM9, MARCHF3, MATN2, METTL22, MKI67, MMD, MYRIP, MYT1, NALF1, NCOR2, NEFL, NEK7, NRG3, NRXN1, NUDT12, NUDT4, OPHN1, OSGIN2, PBX1, PCDH20, PCDH9, PDGFC, PERP, PFKFB3, PHB1, PID1, PIK3C3, PLAAT1, PLEKHG3, PRIMA1, PRKCB, PRMT3, PTCHD1, PTPRN2, REL, REPS2, RLN1, RPS29, RREB1, SCG2, SEMA5B, SFTPD, SGK1, SH3GL3, SLC1A1, SLC39A11, SNN, SOX9, SPEF2, SRGAP3, ST3GAL3, STARD8, SULF1, TAAR1, TAFA2, TBC1D9, TBXT, THRB, TIPRL, TMEM132B, TMEM35A, TMTC2, TPO, TSC22D2, TSPAN11, TTF2, UBE2K, UNC5C, UST, WSCD1, WWOX, YIPF6, ZBP1
